Paper: PMC4520628
Source: Rummagene, which extracts columns of genes from supplementary tables. Genes are given as human symbols even where the study used another organism, and not in the table's order.

Column: cas0106-0785.nxml--Molecule
Caption: us to examine these combined effects, and several reports have indeed clarified these effects (Table**3**)  Reports regarding the combined effects of multiple MAPK pathway components in tumorigenesisMEK1MEK2 (MAP2K2)MKK4MKK7JNK1JNK2p38δp38γERK1ERK2 (MAPK1/2)
Genes (6): MAPK8, MAPK3, MAP2K7, MAP2K1, MAP2K4, MAPK9
